Paper: PMC8145992
Gene lists read by software from the paper's tables and supplementary files (Rummagene). Names were converted to human gene symbols, whatever the organism studied; row order is not kept.

Column: toxins-13-00309.nxml--Gene
Caption: analyze the genes of interest were designed from NCBI’s genBank and are shown in **Table 7**  Primers used for real-time PCR analysisIFN γIL-4T-betGATA3CCL21CCL19gp38β-actin
Genes (5): CCL19 IL4 GATA3 TBX21 CCL21
